Paper: PMC9940458
Gene lists read by software from the paper's tables and supplementary files (Rummagene). Names were converted to human gene symbols, whatever the organism studied; row order is not kept.

Column: lqad010.nxml--RBP
Caption: Among the above set of top **1**  Subset of high delta score mutations passing binding sites thresholdsSRSF7RBM20RBM22HNRNPCMBNL1ELAVL1SF3B4SF3A3U2AF2GPKOWORF1SND1FTO
Genes (12): MBNL1, SND1, SF3B4, GPKOW, RBM22, FTO, HNRNPC, ELAVL1, RBM20, SRSF7, SF3A3, U2AF2
